Paper: PMC3174192
Gene lists read by software from the paper's tables and supplementary files (Rummagene). Names were converted to human gene symbols, whatever the organism studied; row order is not kept.

Column: pone.0024691.s011.xlsx-Heatmap-Supplementary_Table_S2a_ASD_gene_expression_heatmap_of_all_genes_in_AutDB; pone.0024691.s011.xlsx-Heatmap-Unnamed_10; pone.0024691.s011.xlsx-Heatmap-Unnamed_20; pone.0024691.s011.xlsx-Heatmap-Unnamed_30; pone.0024691.s011.xlsx-Heatmap-Unnamed_40; and 5 more
Caption: one of five quintiles, and then grouping genes into five expression tiers (see Methods; **Tables S2**)  Expression heat map of AutDB genes. (XLSX)  Click here for additional data file
Genes (218): HRAS, DHCR7, PCDH19, ST7, DCUN1D1, KIAA1586, DLGAP2, MBD1, GRIK2, OPHN1, MDGA2, ESR1, SLC4A10, NTRK3, ESR2, CYP11B1, NSMCE3, KCNMA1, ASTN2, CNTNAP2, ADORA2A, PON1, SHANK2, CACNA1G, JMJD1C, NLGN3, MBD4, XPC, HSD11B1L, PDZD4, CADPS2, AGAP1, DPYD, MBD3, CACNA1C, PPP1R3F, DDX11, ANKRD11, F13A1, DLX2, RHOXF1, UBE3A, SUCLG2, MACROD2, CA6, FHIT, RB1CC1, RAPGEF4, GNAS, FRMPD4, ASMT, CTNNA3, GABRB1, NLGN4Y, SH3KBP1, ARX, CDH10, RAI1, DPP6, HTR7, SLC1A1, BICDL1, SHANK3, ARNT2, NOS1AP, CACNA1D, INPP1, ASS1, OPRM1, GRIN2A, ADA, CTTNBP2, COP1, WNK3, TPH2, VASH1, RBFOX1, TSPAN7, FBXO33, CDH22, CACNA1H, AR, SEZ6L2, PSMD10, PCDH10, CD44, CNR1, FRK, PLN, LAMB1, TSPOAP1, GSTM1, HLA-DRB1, WNT2, STK39, EIF4E3, MTF1, TH, NF1, SEMA5A, DMD, GABRA4, NTNG1, EN2, NTRK1, RPL10, DCX, HS3ST5, AGMO, ITGB3, ITGB7, MYO16, HTR3C, DISC1, DPP10, PITX1, HLA-A, PRKCB, RPS6KA2, MAP2, RAB39B, GRM8, ROBO1, FABP5, CNTN4, DIAPH3, NLGN1, HTR2A, DAPK1, TSC1, PRKN, PTEN, NBEA, HTR1B, MEF2C, FBXO40, HOXA1, PCDH9, EGR2, HOXB1, APC, DMPK, OR1C1, MARK1, LRRC15, GLRA2, SLC25A12, ABAT, TSN, NRCAM, ESRRB, CACNA1F, SCN2A, CBS, AUTS2, UBE2H, SLC6A8, PTCHD1, DRD3, CADM1, FLT1, IMMP2L, DAB1, NOS2, CDH9, ITGA4, SLC9A6, ATP10A, ADSL, NRP2, DLX1, GALNT13, CDKL5, AVPR1A, HTR3A, FABP7, TDO2, CIMAP1D, ADRB2, GLO1, CNTNAP5, REEP3, NPAS2, GRPR, ALDH5A1, RELN, OXTR, FEZF2, SLC6A4, SDC2, GPX1, MET, GABRB3, SYT17, SCN1A, NRXN1, HNRNPH2, PER1, FMR1, PTGS2, DIPK2A, PIK3CG, IL1RAPL1, MED12, LRFN5, NLGN4X, CXCR3, MCPH1, AHI1, SLC9A9, ALOX5AP, LZTS2, AGTR2, TSC2, RIMS3, MAOA, FOXP2, MECP2

Column: pone.0024691.s011.xlsx-Heatmap-Unnamed_70
Caption: one of five quintiles, and then grouping genes into five expression tiers (see Methods; **Tables S2**)  Expression heat map of AutDB genes. (XLSX)  Click here for additional data file
Genes (217): DPP6, CDH22, EIF4E3, PITX1, SCN1A, EGR2, DMPK, XPC, MECP2, MACROD2, CADM1, ESR2, FABP5, MET, ARNT2, CNR1, FHIT, DDX11, NLGN4Y, FRK, DAPK1, SEZ6L2, RHOXF1, SLC6A4, COP1, FMR1, NPAS2, AUTS2, CACNA1C, CNTNAP5, RAPGEF4, UBE2H, SHANK3, MBD1, MED12, RBFOX1, SLC1A1, HLA-DRB1, MCPH1, MARK1, RPS6KA2, NTRK3, GNAS, FEZF2, PCDH10, CACNA1D, IL1RAPL1, TSC1, ADA, NLGN3, DHCR7, PSMD10, TSN, ESRRB, PON1, KIAA1586, GRIK2, HTR7, ITGB3, CDKL5, PER1, DMD, LRFN5, TH, PIK3CG, REEP3, SLC25A12, SLC9A9, ATP10A, CIMAP1D, OPRM1, SCN2A, GRM8, WNT2, INPP1, KCNMA1, ABAT, AVPR1A, HLA-A, HRAS, MDGA2, PCDH9, HTR2A, CNTN4, NOS2, AGMO, GRPR, AGTR2, GALNT13, SLC9A6, SH3KBP1, CADPS2, WNK3, SLC6A8, DLGAP2, ADRB2, CDH9, UBE3A, HTR3A, ROBO1, DIAPH3, PDZD4, PTCHD1, AHI1, SYT17, ADSL, CACNA1F, DRD3, FBXO40, NTRK1, APC, GABRA4, DCX, HOXB1, ADORA2A, ESR1, OR1C1, CDH10, PTGS2, NLGN1, MBD3, BICDL1, ASMT, HTR3C, NRP2, DCUN1D1, FOXP2, FBXO33, TPH2, PRKN, ST7, HOXA1, PLN, PTEN, NLGN4X, NSMCE3, ARX, MEF2C, MYO16, NF1, DISC1, DLX1, EN2, SLC4A10, CBS, HSD11B1L, DPYD, MBD4, GRIN2A, GLO1, TSC2, ASS1, CA6, CTTNBP2, LZTS2, GPX1, DAB1, MAP2, GSTM1, TSPAN7, DIPK2A, CACNA1H, LRRC15, RAI1, LAMB1, FABP7, SHANK2, IMMP2L, RAB39B, ALOX5AP, FLT1, AGAP1, AR, HTR1B, NRCAM, PCDH19, GABRB1, ITGA4, OPHN1, CACNA1G, GABRB3, CTNNA3, HNRNPH2, RB1CC1, MAOA, RELN, PPP1R3F, HS3ST5, RPL10, MTF1, F13A1, CYP11B1, SEMA5A, SUCLG2, DPP10, PRKCB, RIMS3, NBEA, OXTR, CD44, NRXN1, CNTNAP2, JMJD1C, ALDH5A1, CXCR3, STK39, TDO2, ASTN2, SDC2, ITGB7, FRMPD4, DLX2, GLRA2, NTNG1, ANKRD11, NOS1AP, TSPOAP1

Column: pone.0024691.s011.xlsx-Highly_Expressed_Genes-Supplementary_Table_S2b_List_of_32_highly_expressed_ASD_genes_identified
Caption: one of five quintiles, and then grouping genes into five expression tiers (see Methods; **Tables S2**)  Expression heat map of AutDB genes. (XLSX)  Click here for additional data file
Genes (32): DLX1, DLX2, MEF2C, SEZ6L2, CADM1, CDH22, DHCR7, NLGN3, GLO1, RAPGEF4, RIMS3, FABP7, HNRNPH2, MAP2, PDZD4, GPX1, PRKCB, CADPS2, RPL10, RELN, HSD11B1L, DCX, ADORA2A, ROBO1, PCDH10, GNAS, GABRB3, APC, HLA-A, HRAS, CNR1, TSPAN7

Column: pone.0024691.s010.xlsx-AutDB_Database-Supplementary_Table_S1a_AutDB_Database_Gene_List_of_all_implicated_genes_in_Autism_Spectrum_Disorders_accessed_2_16_11
Caption: database for all genes implicated in Autism that are described in the database AutDB (**Table S1**)  Genes from AutDB, SZGene, and CarpeDB. (XLSX)  Click here for additional data file
Genes (219): MEF2C, EN2, GNAS, NRXN1, PDZD4, CACNA1G, TPH2, F13A1, CBS, FRK, TSPOAP1, SUCLG2, C4B, STK39, RB1CC1, CNTNAP2, ADSL, GABRB3, UBE2H, HTR2A, NPAS2, OR1C1, NSMCE3, CTTNBP2, WNT2, FMR1, FLT1, SYT17, FEZF2, AUTS2, TSPAN7, GLRA2, DDX11, IL1RAPL1, MTF1, NOS1AP, RELN, CIMAP1D, HLA-DRB1, VASH1, OPRM1, CNTNAP5, FOXP2, MAP2, EGR2, GRM8, SHANK2, ANKRD11, ADRB2, DLX1, MBD3, MARK1, AGMO, LRRC1, PER1, RAI1, INPP1, TDO2, FBXO40, PTEN, HTR3A, RIMS3, JMJD1C, ATP10A, MECP2, FABP7, HOXB1, TSC2, HS3ST5, PIK3CG, SLC6A4, NTRK1, DCUN1D1, DPP6, MYO16, HOXA1, ITGB7, NRCAM, GABRA4, NOS2, SH3KBP1, CDH22, WNK3, MACROD2, SLC4A10, AGAP1, CACNA1H, DIAPH3, PTGS2, DRD3, RAB39B, XPC, HTR1B, CNR1, FHIT, RBFOX1, REEP3, NBEA, SLC9A9, TSC1, FABP5, DLX2, ASTN2, HNRNPH2, CACNA1F, RHOXF1, SCN1A, GSTM1, PCDH10, KCNMA1, MCPH1, MDGA2, HLA-A, DPYD, ALOX5AP, CACNA1C, DAPK1, CTNNA3, AGTR2, HRAS, PTCHD1, FBXO33, PON1, ST7, UBE3A, PRKN, NTNG1, ARX, FRMPD4, GABRB1, SHANK3, CDKL5, GALNT13, HTR3C, CADM1, CYP11B1, KIAA1586, PITX1, TSN, RPL10, ADORA2A, ITGA4, COP1, PLN, EIF4E, CADPS2, SLC6A8, NLGN1, TH, ROBO1, GPX1, CD44, DAB1, PCDH9, ALDH5A1, ARNT2, DMD, ASS1, MBD1, NTRK3, NLGN3, RPS6KA2, GRPR, MAOA, CNTN4, AHI1, MBD4, DLGAP2, DIPK2A, LZTS2, LAMB1, HSD11B1, ESR1, NLGN4X, PSMD10, RAPGEF4, ESR2, SDC2, MED12, GLO1, SCN2A, AVPR1A, NF1, ESRRB, GRIN2A, SLC1A1, CDH10, ADA, SLC9A6, CA6, AR, NLGN4Y, PPP1R3F, DMPK, DPP10, SEZ6L2, DISC1, IMMP2L, CACNA1D, OXTR, ITGB3, LRFN5, GRIK2, HTR7, ASMT, SEMA5A, NRP2, APC, CDH9, SLC25A12, DCX, OPHN1, ABAT, PRKCB, CXCR3, MET, BICDL1, DHCR7, PCDH19

Column: pone.0024691.s010.xlsx-CarpeDB_Database-Supplementary_Table_S1c_CarpeDB_Database_gene_list_of_all_genes_implicated_in_Epilepsy_accessed_2_16_11
Caption: database for all genes implicated in Autism that are described in the database AutDB (**Table S1**)  Genes from AutDB, SZGene, and CarpeDB. (XLSX)  Click here for additional data file
Genes (180): CDKL5, IFNA1, UCP2, SCN5A, KCNA1, ADSL, POLG, KCNQ3, ATXN10, KCNJ11, CASQ2, GABRG2, CLN8, ADNP, CACNB4, PRNP, SLC1A3, TSC1, PSEN1, ADGRV1, KCNIP3, LGI2, TRAPPC10, SYN2, PTGS2, HCN2, DCX, ADAM22, CHRNA7, CSTB, LGI1, KCNJ10, PHF6, SYT10, GLUD1, IL1B, CASR, KCNQ2, DPYSL2, CLN6, EIF2S1, CSMD3, HAX1, MLLT3, SLC6A12, ME2, SLC25A22, ATP1A2, COQ8A, PLAT, PCDH19, SCN1B, UBE3A, NPY, SEZ6, CSNK1G2, PLD1, PAQR8, KCNAB1, PDYN, CNTNAP2, HCN1, ABCB1, PRKCG, WNT8B, HTR2C, EPM2A, KCNA4, ALG6, SLC12A6, HSPB2, SLC1A1, SMS, PRICKLE1, ARX, GABRD, CHRNA6, KCNQ1, NEU1, COL18A1, KCNH2, CCM2, CACNA1G, PHOX2A, CLCN2, S100B, ALDH7A1, NEDD4, OPRM1, FMR1, SLC6A8, CHRNB2, KCNAB2, FOSB, GAL, IDS, NHLRC1, SLC5A11, DGKD, KCNN2, ATP6AP2, TPP1, EN2, GAD1, ABAT, FLNA, LGI4, LGI3, KCNA10, CACNG3, PCMT1, CHGA, RELN, GRIN1, GRM1, TRPV1, ATN1, APOE, CLN5, L2HGDH, AGTR2, SYN1, SCARB2, TCF4, CHRNA2, EFHC1, SLC2A1, EMX2, MC3R, DPAGT1, JRK, GABRB3, CLN3, PPT1, HTT, PRODH, ATP10A, KISS1R, ABCC1, ELP4, STXBP1, KCNV1, TSC2, BRD2, SGCE, CDK5, DAPK1, SURF1, NRXN1, QPRT, KRIT1, SCN1A, CACNA1H, U2AF1, ZEB2, PAFAH1B1, TBP, CHRNA4, CNR1, IL6, SLC9A6, GABRA1, TUBA1A, ALDH5A1, SLC4A3, GRIN2A, AQP4, SAMD12, ABCB10, CACNG2, MED31, CACNA1A, NF1, BDNF, SCN2A, NDUFV1, OPHN1, AFF2, ARHGEF9, ZNF354A

Column: pone.0024691.s012.xlsx-Heatmap-Supplementary_Table_S3a_Schizophrenia_gene_expression_heat_map_of_all_genes_in_SZGene; pone.0024691.s012.xlsx-Heatmap-Unnamed_10; pone.0024691.s012.xlsx-Heatmap-Unnamed_20; pone.0024691.s012.xlsx-Heatmap-Unnamed_30; pone.0024691.s012.xlsx-Heatmap-Unnamed_40; and 6 more
Caption: five quintiles, and then grouping genes into five expression tiers (see Methods; Tables S2, **S3**)  Expression heat map of SZGene genes. (XLSX)  Click here for additional data file
Genes (936): PLA2G4D, PRRC2A, PITX3, ALK, FOXP2, TREM2, SHMT1, PHOX2B, WNT2, FABP7, SNAP25, WNT2B, CLTCL1, ENTPD4, C6, EIF2B3, GAS2L1, PIP5K1B, BIK, PHGDH, JARID2, ALOX12, EGR4, CYP2C18, KCNN3, DRD2, FXN, NRXN3, DKK4, SYP, PRKCG, PICK1, FN1, TIMM17A, DLG4, NEFM, PAWR, KIF13A, AMACR, BLOC1S5, ANK3, RPP21, NALCN, CHRM5, FABP3, IL4, UGT1A1, GRIK4, PIK3R1, LGI1, EGFR, QKI, PRKCA, MSRB2, GPM6A, NCR3, PTGS1, NUP153, SIL1, TAAR2, UCP2, RELN, SYNGAP1, PCDH8, CLDN10, CHRNA5, BMAL2, GRIA4, STX7, COG2, PEBP4, NTRK3, CHODL, ERBB2, APOL6, BAG3, GRIK3, MAP4, BMP6, IL12A, SLC1A1, TFRC, RELA, CLDN14, TAAR1, ENO2, PDE4B, ATXN1, DPYSL2, PAH, UNC5C, ATP6V1G2, LMX1B, CACNA1A, EPHA6, MYO18B, KCNH5, STK24, GJC2, CLDN11, IL2RB, AP3M2, NRGN, CCKAR, NOS1, POU3F1, EIF2B2, GNB1L, CHGB, TXNDC5, PIP4K2B, AR, NDE1, DLG1, SLC17A6, HTR1A, AGER, KIF5A, KIF17, HAT1, GOT2, NFKBIL1, KCNH1, PENK, SMARCC1, AP3B2, ASCL1, NRG4, CNTN2, FGF22, PPP3CA, TRMT2A, RYR3, CSNK2A1, TSKU, CCK, SNCG, BASP1, FGA, SRR, NRG1, CLOCK, ZNF490, DGKH, RGS4, CHRNA3, FGF2, GNB3, GRIN3A, CD4, CSPG5, CSNK1D, EIF2B4, AQP4, SULT4A1, PAICS, CYP4F8, FXYD6, ARRB2, IL6, NR4A2, MED15, TCERG1L, SYNGR1, GRIN2A, GNAO1, C1orf198, LTB, HK1, S100B, ANKK1, PICALM, SLC18A1, ZNF74, CECR2, ZNF181, MC5R, SAT1, PCDHGC3, ASPM, TUBA8, HTR3C, EBF3, DNMT3B, CDC42SE2, INPP5A, IL18R1, PIK3C2B, SH2D1B, HTT, TCF4, NTNG2, GRB2, GSC2, GNPAT, DDR1, JAG1, HSPA1A, SST, ALDH3B1, CTNNA1, ARVCF, SYT11, FZD4, ST8SIA4, NR3C2, NUMBL, MYH9, PLAA, FGFR3, NAT1, ACSL4, PON1, ATM, XBP1, HSPA1B, RORB, AGPAT1, KREMEN1, PPP1R11, PPARA, PI4K2B, SEPSECS, FKBP1A, DAAM2, CYP2E1, SLC12A6, PRNP, BRCA2, STK4, NOS1AP, NCAM1, HTR1B, GSN, NPAS2, NOTCH1, PTAR1, RGS10, RSRC1, FGF20, BPIFA1, VIPR1, MCTP2, GRK3, GSTP1, CCR3, CSNK1E, PIP5K1A, GABRA6, NQO1, CCDC60, INS, ATF4, APP, TEX264, IGF2, ACSL6, BIN3, NRN1, GCLM, KLF5, PIWIL2, MDGA1, NOS3, PLA2G6, MAPT, MYLIP, LDLRAD4, SLC25A27, PPP3R1, NTSR1, TYR, TCP1, PLA2G1B, YWHAG, GJA8, RAPGEF6, ACP1, ASTN1, INPPL1, FKBP5, BLOC1S2, TH, SLC17A7, PI4KB, SLC6A9, SCGB1A1, PRSS16, PCNT, GFRA4, NGF, APC, BMAL1, IMPA2, GNAL, NR1D1, GDNF, DRD3, RASL10A, TECR, YWHAB, BLOC1S4, IL18BP, KIF2A, DYNLL1, ATXN3, ZNF831, SEMA3D, SELENBP1, ZBED4, BSG, MAPK8IP2, CABIN1, ADCYAP1, KCNH2, TUBA1A, TYROBP, PLP1, MED12, MLLT10, RTN4R, PCK2, SIRT5, INPP5J, HTR3B, PTGFRN, DTNBP1, MANBA, CLU, CNP, IL10, CHAT, HP, TFAP2A, SNAPIN, TF, SERPINA3, C1QTNF6, ADSS2, RPGRIP1L, SPP1, DGCR6, TYRP1, GPC6, TACC2, DAAM1, GFRA3, AIF1, MBP, GATC, CD14, SIGMAR1, MAG, GABRA5, ATF6B, GRM5, TPP2, GRIA2, CTLA4, NGFR, AHI1, CTNNA2, PLA2G7, INPP4A, HTR3D, ABCB1, HTR2C, SLC15A1, HMX3, SHISA5, EIF2B1, MT-CYB, PLCE1, SLC25A12, CD3D, GSS, NR4A1, INPP4B, APOL3, ARMC3, ST6GAL2, MLC1, YWHAE, FGF1, GNAZ, MTR, CCL2, CHRFAM7A, DKK1, GAPDH, NR3C1, SIPA1L3, NCSTN, VIPR2, EEF1E1, GRIP1, KLF6, BAK1, TSNAX, OLIG2, GJA5, CCKBR, HORMAD2, DCDC2, DLGAP1, SLC6A3, MRPL38, FAM3B, NQO2, VAMP2, ALDH1A1, PNPLA8, CD48, CNTF, NPAS3, CYP3A4, GRIN1, PLA2G4C, CLDN5, GRM3, PPP3R2, RUNX1, PIK3R4, UFD1, APOL4, HSPA5, XRCC1, PTPRZ1, WNT7B, FAAH, ZNF471, EGLN1, CHGA, PNPO, PLPP4, PEA15, NPSR1, GRM8, INPP5D, LMOD1, DUSP6, SULT6B1, ZIC2, ESS2, ITGA3, AKR1D1, MDH1, SP4, GRID1, SLC6A2, GLUL, DAOA, MAGI2, SLC25A14, HDAC3, GRIN2C, PCDH11X, MICB, GTF2H4, CDC45, PPP3CC, ARHGAP18, ATN1, GLS, GFRA1, AK1, COX6A1, MAGI3, DBH, SLC1A5, TAP2, FGFR1, PDLIM5, CRY2, NOTCH2, C1QTNF3, NDRG1, GRIN2D, CHI3L1, SLC39A14, SRD5A1, DGCR8, ADSL, AP3D1, ZNF365, C10orf120, NEU4, ADAM12, DDO, BLOC1S3, CYP26B1, GPR78, BLOC1S6, EFNB2, RXRB, UBE2L3, EGF, ERBB3, CELF5, CMYA5, GAD1, WWC1, GC, IL1B, PIK3C2A, TNF, ERBB4, FGF18, NAGS, CELSR1, SLC25A1, CFLAR, EIF2B5, NR2E1, ZBTB20, PTEN, SLC22A4, GABRE, CLINT1, ANKRD12, PROZ, PSEN2, IFNG, PAX6, TPH2, PTGDS, HTR2A, GSTM1, CACNA1F, PMP22, CHL1, CYP2D6, RHO, PDE4D, APOL5, ABCA13, SEZ6L, MPPED1, ACOX1, CPLX1, NCOA7, WNT5A, LST1, RANBP1, AANAT, ESR1, HSPA12A, DBP, LHPP, PEMT, ADRA2A, CYP1A2, GRIN2B, RBP1, MAOA, NDUFV2, HOMER2, SERPINA1, FGFR2, PANX2, PDGFB, NEFL, TPH1, PLLP, IPO5, HTR4, DYNC1I2, CACNA1C, GABRA1, HDAC4, NTF3, ST8SIA2, HRH2, PPM1F, NTS, BCL2L13, TNFRSF1B, ATE1, LIF, PLXNA2, SLC1A6, H2BC11, DRD4, NOTCH3, SIRT1, COMT, GALC, IL18RAP, OGG1, IFT54, PTGS2, PGBD1, ZBTB9, PDYN, PER2, SYNJ1, PIK3C2G, CAP2, PPP3CB, WDPCP, DDC, SORBS3, STX1A, GH1, CNR1, GMPR, CHRNA7, MIF, GABBR1, KCNJ10, DGCR2, GRIK1, ADORA2A, MEGF10, OMG, BHLHE41, EGR1, HTR3E, GSTO1, HTR6, IL3RA, PIK3R2, HNMT, TNXB, GRIK2, CHN2, IGF1R, PLA2G4A, CSF2RB, DPM1, TBX1, TFAP2B, ENKUR, SREBF2, CDK5, BRD1, WFS1, LSAMP, CHRNB2, ADA, NRG2, PCDH11Y, ALDH1A2, UHRF1, SLC24A5, SYN3, APOD, MFRP, MYB, PPARG, CASP10, PI4KA, GAP43, C4A, MOBP, APOL1, EGR3, ABAT, DRD5, CARTPT, MAPK14, VGF, H2AC12, NDEL1, ZNF804A, PDGFRB, PADI4, IL6R, SLC6A5, MITF, HOMER1, TDO2, FXYD1, CALY, ENO1, PAX3, TACR3, VDR, YWHAZ, SYN2, PAFAH1B1, GRIA3, ARHGEF10, OXT, APOL2, YWHAH, GRIA1, CHRNA4, CRP, SLC18A2, GABRA2, PADI2, NFIL3, HSD17B7, SHANK3, FXYD5, GAD2, RGS9, IL18, PIK3CB, APOE, PNOC, MYO9B, MAOB, MMP3, P2RX7, SNAP29, MAP6, UHMK1, PGAM1, NR4A3, HTR3A, MPZ, RTN4, PCM1, PIP5K1C, ATG9B, ATF5, PIK3C3, AKT1, DRD1, SCRT2, HMBS, SEMA3A, CNTN1, BDNF, HRH1, CYP21A2, WNT8A, ZDHHC8, FBP1, GP6, PGD, GRM7, CHRNA2, MTHFR, PCK1, IL3, CALCA, HS3ST2, GNAS, GABRP, NTRK2, GFAP, FGFBP1, TIMP3, PIP4K2A, RBM24, CYP3A5, SOX10, NRG3, PPIL2, DYM, PRODH, DBI, FGF14, SLC1A4, CBS, AGT, PPP1R1B, BCL2L11, IL2, OPRM1, IL1A, FCRL3, PPP2R2B, PPARD, IL9, BLOC1S1, FMO3, BTBD9, MTHFD1, MAP1A, SLC6A4, MMP9, SPTAN1, MYT1, SOD2, ALDH1A3, NRXN1, GRM4, SMARCA2, ADRA1A, MYOZ1, UGT8, GPX1, IGFBP3, CIT, SLC44A4, GRIK5, OPCML, PLCB3, PRX, CPXM2, ATP2B2, ACE, IGF1, ADH1B, HYCC2, NTNG1, PSAP, PALB2, GJA9, CANX, GSTT2, AZIN1, PLCG1, OXTR, SREBF1, ESR2, IL1RN, TXNRD2, GAL3ST1, ARSA, MET, DAO, TIMELESS, CFB, TP53, GNRH1, MSRA, PDLIM2, KPNA3, LTA, IL4R, ICAM1, CPLX2, GSK3B, CALM1, AP3M1, AGAP1, MOG, HIRA, MAGI1, TSC2, SLC1A2, PSEN1, DLX1, CHRM1, HDAC10, TAAR6, IRS1, TGM2, LMX1A, CD38, KMO, TBP, LSM2, FAM8A1, FGFR4, AP3B1, HTR7, HTR5A, TTR, SPARCL1, SACK1F, FZD3, MCHR1, GFRA2, INA, PDE7B, SFRP1, EGR2, PER1, GRM2, DISC1, MAT1A, ZCCHC4, NPTN, HOMER3, PMCH, MOV10L1, MPZL1, IL17RA, RBFOX2, ST13, CHRNB3, PER3, SRD5A2, DGCR6L, KIAA1217, FEZ1, ESD, EHMT2, HTR1D, TSPO, GABRB2, AHCY, TMEM108, USP46, IL10RA, TGFBR2, SLC1A3, NPY, CSF2RA, ALDH5A1, INPP1, MAL, HS6ST3, IL12B, TTC13, PHF21B, L1CAM, CAPZA2, HAL, TSPAN8, POM121L2, FLNB, JAG2, PIK3CD, ACSM1, ARHGAP21, CCR5, GABRG2, NOTCH4, PDGFRA, TAFA5, PLCB1, GPR158, GSTT1, C3, SLC35B3, NEUROG1, FXYD2, KLK8, VLDLR, RET, HSPA1L, CYP26C1, TAAR5, FYN, MT-ATP8, MCHR2, PIK3R3, PIK3CG, SLIT3

Column: pone.0024691.s012.xlsx-Highly_expressed_genes-Supplementary_Table_S3b_List_of_212_highly_expressed_Schizophrenia_genes_identified
Caption: five quintiles, and then grouping genes into five expression tiers (see Methods; Tables S2, **S3**)  Expression heat map of SZGene genes. (XLSX)  Click here for additional data file
Genes (210): DRD2, CANX, GNAZ, ATP6V1G2, NTNG2, GABRA1, GRM3, DLX1, CLDN5, GABBR1, PHGDH, RBP1, L1CAM, DBP, MIF, CNR1, NTS, CNP, S100B, PEA15, PRRC2A, RGS4, SREBF2, MT-CYB, SNAP25, SYP, GRIA2, GABRA6, UGT8, SLC17A7, HK1, APOE, FABP7, PPP1R1B, CHL1, KCNJ10, MPPED1, NCAM1, NEFL, PCDHGC3, ENO2, DGCR6L, CDK5, APC, SULT4A1, STX1A, SYT11, PTGDS, GRB2, CALM1, NRGN, SLC1A2, RASL10A, HSPA1A, MDH1, PMP22, CPLX1, MAG, CLDN11, CYP26B1, ATP2B2, PLLP, PENK, PPP3CA, SNCG, PPP3CB, DGCR6, YWHAB, NR4A2, WNT7B, NPTN, ATF4, ESD, MAP1A, TMEM108, INPP5A, LSM2, SOX10, GSTP1, TCP1, MAPK8IP2, SHISA5, GSN, AGPAT1, GRIN1, FEZ1, SPARCL1, CALY, ZIC2, AZIN1, HOMER3, FGF1, PDYN, CAPZA2, DBI, QKI, GPM6A, EGR1, PPP2R2B, RTN4R, TECR, MRPL38, AKT1, SPP1, GRM4, PLP1, BSG, NGFR, YWHAE, HSPA5, DDR1, SYN2, ENO1, BLOC1S1, MOG, GSTO1, MOBP, SFRP1, FKBP1A, ADRA2A, AK1, FXYD1, GFAP, PGD, EGR4, TF, PSAP, GABRA5, PAX6, VGF, TUBA1A, SLC1A3, YWHAZ, NEFM, PTPRZ1, NTRK2, SST, OMG, CCK, ADORA2A, RELN, MT-ATP8, DPYSL2, PAFAH1B1, SLC1A6, CLU, RPP21, CNTN2, BASP1, GNAO1, INA, AGT, PRKCG, CSPG5, PIP4K2A, CAP2, CHRM1, MAPT, AQP4, MBP, COMT, GRIA1, FYN, CHN2, GABRG2, MLC1, MAL, NR1D1, PRNP, CNTN1, GLUL, CHGA, SAT1, NDRG1, CTNNA1, CPLX2, ATN1, COX6A1, NPY, CHGB, VAMP2, PIK3R2, TTR, CSNK1E, SPTAN1, GAPDH, SYNGAP1, ALDH1A1, RTN4, HSPA1B, DLG4, PIP4K2B, FABP3, MSRB2, NRN1, TSPO, APP, GAP43, NDUFV2, C1QTNF3, YWHAG, PPP3R1, KIF5A, FXYD6, GPX1, DYNLL1, YWHAH, APOD, SYNGR1, GNAS

Column: pone.0024691.s013.xlsx-Heatmap-Supplementary_Table_S4a_Epilepsy_gene_expression_heat_map_of_all_genes_in_CarpeDB; pone.0024691.s013.xlsx-Heatmap-Unnamed_50; pone.0024691.s013.xlsx-Heatmap-Unnamed_79; pone.0024691.s013.xlsx-Heatmap-Unnamed_88; pone.0024691.s013.xlsx-Heatmap-Unnamed_98
Caption: quintiles, and then grouping genes into five expression tiers (see Methods; Tables S2, S3, **S4**)  Expression heat map of CarpeDB genes. (XLSX)  Click here for additional data file
Genes (185): CHRNA2, PRICKLE1, FMR1, KCNN2, SYN2, CACNG2, TSC1, ATP6AP2, PAQR8, ALG6, UBE3A, ALDH7A1, RELN, RBFOX1, GABRG2, FOSB, PTGS2, OPHN1, CCM2, U2AF1, NRXN1, KCNQ3, CDK5, TCF4, S100B, KCNA4, CACNG3, NEDD4, ADAM22, TBP, ELP4, KRIT1, APOE, CHRNA4, HCN1, NHLRC1, FGFR4, IFNA1, SLC1A1, MED31, PAFAH1B1, SCN1A, KCNV1, KISS1R, PCMT1, PHF6, SLC25A22, SEZ6, HCN2, HAX1, FDXACB1, AQP4, WNT8B, KCNQ1, GAD1, BDNF, CLN6, PHOX2A, CSTB, PLAT, IL6, SLC12A6, TRAPPC10, TRPV1, ABCC1, HTT, ATP1A2, CASQ2, SLC5A11, L2HGDH, ATN1, ZNF354A, MLLT3, KCNA10, PRKCG, KCNA1, KCNIP3, SLC2A1, GABBR1, GABRB3, UCP2, AFF2, TSC2, SCN5A, CLN8, AGTR2, EIF2S1, ARX, NPY, DAPK1, ADGRV1, GABRD, EMX2, PPT1, COQ8A, LGI3, DCX, SYT10, SCN1B, KCNJ11, SLC6A8, ATXN10, KCNAB1, NF1, CACNB4, SGCE, HTR2C, HSPB2, PDYN, ABAT, EN2, MC3R, CLCN2, SCN2A, CACNA1A, SURF1, ABCB1, PSEN1, ME2, CACNA1H, PLD1, OPRM1, ARHGEF9, KCNH2, FLNA, KCNQ2, DGKD, CSMD3, PRNP, LGI2, TUBA1A, EPM2A, STXBP1, PRODH, EFHC1, SLC6A12, SCARB2, GRIN1, CSNK1G2, POLG, GRM1, SYN1, GABRA1, PCDH19, CASR, LGI4, CDKL5, LGI1, CLN3, ADNP, COL18A1, CHRNA6, NDUFV1, CHRNA7, DPAGT1, ADSL, GRIN2A, CLN5, ABCB10, ZEB2, CNR1, KCNJ10, CHRNB2, GLUD1, CACNA1G, KCNAB2, DPYSL2, ATXN2, JRK, NEU1, IDS, TPP1, SLC1A3, ALDH5A1, CNTNAP2, GAL, SMS, IL1B, SLC4A3, SLC9A6, CHGA, QPRT, ATP10A, BRD2, FKBP1A

Column: pone.0024691.s013.xlsx-Heatmap-Unnamed_10
Caption: quintiles, and then grouping genes into five expression tiers (see Methods; Tables S2, S3, **S4**)  Expression heat map of CarpeDB genes. (XLSX)  Click here for additional data file
Genes (184): PHF6, ALG6, CLN8, IL6, UBE3A, ABCB10, CNR1, PAFAH1B1, FLNA, HCN1, KCNIP3, IDS, HCN2, ARHGEF9, S100B, CACNA1G, KCNAB2, ATP10A, ZEB2, FOSB, SLC5A11, SYN2, EN2, LGI1, NEDD4, MLLT3, CHRNA4, TRAPPC10, OPRM1, TPP1, CACNG2, TSC2, ATXN10, KRIT1, KCNA4, PDYN, SLC25A22, MED31, DPYSL2, SCN5A, CCM2, FMR1, KCNH2, CHGA, GABRD, PRODH, ALDH7A1, TCF4, PPT1, SCARB2, L2HGDH, KCNQ2, EPM2A, CSMD3, JRK, GABBR1, SLC9A6, KCNJ10, AGTR2, HTT, PAQR8, LGI2, FKBP1A, CHRNB2, U2AF1, KCNN2, PLD1, EMX2, GRIN1, PCMT1, CACNA1H, SLC2A1, APOE, CNTNAP2, PHOX2A, GRIN2A, CDK5, GABRA1, FDXACB1, PLAT, MC3R, SGCE, ADNP, AFF2, EFHC1, WNT8B, LGI3, PRNP, GABRG2, TUBA1A, AQP4, TSC1, ABAT, SYT10, GAD1, SCN1B, CLN6, ATN1, SCN1A, BDNF, GAL, ATP1A2, KCNV1, SURF1, CSNK1G2, PRICKLE1, CLN5, NEU1, NF1, LGI4, QPRT, ADGRV1, ABCB1, KCNA10, ADAM22, SLC6A8, ADSL, RBFOX1, UCP2, ALDH5A1, CASR, CACNA1A, ATXN2, SLC4A3, KCNA1, TRPV1, DCX, SLC1A1, COL18A1, PTGS2, ME2, SCN2A, CACNG3, DGKD, PCDH19, SLC6A12, CDKL5, ARX, KCNJ11, NPY, CACNB4, RELN, EIF2S1, KCNAB1, CLCN2, HSPB2, IFNA1, ABCC1, TBP, PRKCG, IL1B, CLN3, SEZ6, GABRB3, COQ8A, DAPK1, POLG, CSTB, CHRNA7, BRD2, PSEN1, FGFR4, ATP6AP2, HTR2C, CASQ2, KCNQ1, CHRNA2, GLUD1, ZNF354A, KCNQ3, NDUFV1, SMS, STXBP1, SYN1, KISS1R, SLC1A3, NRXN1, NHLRC1, ELP4, SLC12A6, CHRNA6, GRM1, OPHN1, HAX1

Column: pone.0024691.s013.xlsx-Heatmap-Unnamed_20; pone.0024691.s013.xlsx-Heatmap-Unnamed_30; pone.0024691.s013.xlsx-Heatmap-Unnamed_40; pone.0024691.s013.xlsx-Heatmap-Unnamed_60
Caption: quintiles, and then grouping genes into five expression tiers (see Methods; Tables S2, S3, **S4**)  Expression heat map of CarpeDB genes. (XLSX)  Click here for additional data file
Genes (181): CLCN2, OPHN1, TRAPPC10, GABRB3, KRIT1, FOSB, SYN1, KCNQ3, KCNN2, DCX, ADGRV1, CLN5, ABCC1, CACNB4, SCN1B, BDNF, SLC6A12, CDKL5, SYT10, ATP10A, FKBP1A, IL6, CLN8, NHLRC1, GABRG2, ATXN2, ATXN10, DPAGT1, CDK5, ZNF354A, PPT1, LGI2, HAX1, ALDH5A1, KCNQ2, EPM2A, CLN3, SYN2, KCNA4, NEU1, RBFOX1, CACNG2, NF1, RELN, ATP6AP2, PCDH19, S100B, ELP4, PDYN, L2HGDH, KCNIP3, SCN2A, TSC2, PAQR8, WNT8B, CACNG3, UCP2, TBP, ATP1A2, ARHGEF9, KCNJ10, HCN1, SCARB2, MC3R, SLC1A1, SMS, SEZ6, GLUD1, CHRNA6, ALG6, ALDH7A1, KCNV1, COQ8A, KCNJ11, CASQ2, SLC1A3, STXBP1, GABRA1, IL1B, CHRNB2, TSC1, SURF1, ARX, IDS, CLN6, SLC4A3, CHGA, NDUFV1, SCN1A, MED31, CSTB, EMX2, HSPB2, AFF2, CSNK1G2, CCM2, CHRNA4, GRM1, BRD2, CSMD3, ADNP, JRK, DPYSL2, PLD1, AQP4, AGTR2, SGCE, ZEB2, KCNQ1, SLC6A8, PLAT, PRKCG, SLC25A22, GAL, PHOX2A, NEDD4, CNR1, LGI4, PRODH, DGKD, GABRD, TCF4, APOE, SLC12A6, PRNP, CNTNAP2, TPP1, PRICKLE1, U2AF1, IFNA1, HCN2, TUBA1A, ABAT, GRIN2A, PTGS2, OPRM1, EIF2S1, PSEN1, DAPK1, KISS1R, QPRT, MLLT3, CASR, CACNA1H, SCN5A, ADAM22, ME2, SLC5A11, EN2, GABBR1, CHRNA2, UBE3A, KCNAB2, ABCB10, NPY, CHRNA7, ATN1, PAFAH1B1, GAD1, COL18A1, EFHC1, LGI3, KCNH2, ADSL, CACNA1G, CACNA1A, PCMT1, FDXACB1, SLC2A1, FMR1, KCNA10, POLG, FLNA, KCNAB1, PHF6, TRPV1, LGI1, NRXN1, GRIN1, SLC9A6, HTT

Column: pone.0024691.s013.xlsx-Heatmap-Unnamed_69
Caption: quintiles, and then grouping genes into five expression tiers (see Methods; Tables S2, S3, **S4**)  Expression heat map of CarpeDB genes. (XLSX)  Click here for additional data file
Genes (184): JRK, KCNQ2, CASQ2, ABCB1, HCN2, SEZ6, SYT10, DCX, EMX2, GABRA1, CNTNAP2, TPP1, CSNK1G2, DPAGT1, CLN8, CACNG3, AFF2, TSC1, SURF1, NEDD4, ATP6AP2, PLAT, SLC6A12, L2HGDH, IFNA1, CHRNB2, CHRNA2, CHGA, HTT, CHRNA6, KCNV1, ME2, SLC9A6, CCM2, SLC5A11, FDXACB1, LGI1, ALDH5A1, APOE, UCP2, NDUFV1, BRD2, SLC1A1, TBP, SYN1, WNT8B, GRM1, KCNA4, ALDH7A1, GRIN2A, ADGRV1, EIF2S1, CACNA1H, ZNF354A, MED31, CHRNA7, FMR1, KCNA10, ELP4, AGTR2, EFHC1, CACNG2, NEU1, PCDH19, POLG, CLN3, FOSB, CHRNA4, KCNIP3, GLUD1, KCNA1, PCMT1, HSPB2, ALG6, CDK5, GABRD, MC3R, CACNA1A, GABRB3, PAQR8, SCN1A, IL6, ABCC1, KCNJ11, ARHGEF9, CNR1, SYN2, CACNB4, LGI2, KCNAB1, TUBA1A, ATP10A, ABAT, PRICKLE1, SCN1B, SMS, SLC25A22, SLC12A6, SCN5A, PRKCG, GRIN1, NHLRC1, ATN1, RBFOX1, KCNJ10, RELN, TSC2, LGI3, U2AF1, S100B, COQ8A, DGKD, SLC2A1, TCF4, GABBR1, FGFR4, PDYN, ADSL, DPYSL2, SGCE, KRIT1, CDKL5, GABRG2, CSTB, PHF6, PLD1, SLC6A8, SLC1A3, OPHN1, UBE3A, MLLT3, PTGS2, IDS, CASR, HCN1, PAFAH1B1, PPT1, KCNAB2, COL18A1, ADNP, PRODH, ATXN10, SCN2A, SCARB2, GAD1, OPRM1, KCNQ3, PRNP, KCNH2, FKBP1A, NPY, IL1B, HTR2C, ZEB2, ATXN2, DAPK1, EN2, KISS1R, TRAPPC10, STXBP1, GAL, LGI4, HAX1, PSEN1, QPRT, CLN6, CACNA1G, ARX, ATP1A2, CSMD3, KCNN2, FLNA, BDNF, EPM2A, ABCB10, SLC4A3, ADAM22, CLCN2, CLN5, AQP4, KCNQ1, TRPV1, NRXN1, PHOX2A

Column: pone.0024691.s013.xlsx-Highly_Expressed_Genes-Supplementary_Table_S4b_List_of_42_highly_expressed_Epilepsy_genes_identified
Caption: quintiles, and then grouping genes into five expression tiers (see Methods; Tables S2, S3, **S4**)  Expression heat map of CarpeDB genes. (XLSX)  Click here for additional data file
Genes (41): IDS, CDK5, GLUD1, PAQR8, ATN1, APOE, GRIN1, ZEB2, STXBP1, GABRA1, ATP6AP2, CNR1, CACNG3, S100B, PRNP, TUBA1A, U2AF1, HAX1, NPY, CSTB, ATP1A2, GABBR1, SEZ6, AQP4, ATXN10, CHGA, SLC1A3, CCM2, PCMT1, FKBP1A, DPYSL2, SYN1, KCNJ10, SYN2, DCX, MED31, NDUFV1, SCN1B, BRD2, PAFAH1B1, GABRD
